Paper: PMC4447289
Gene lists read by software from the paper's tables and supplementary files (Rummagene). Names were converted to human gene symbols, whatever the organism studied; row order is not kept.

Column: pone.0127567.s002.xls-Sheet1-Venn_Diagram_Subunits
Caption: Venn Diagram subunits.(XLS)  Click here for additional data file
Genes (277): AASDHPPT ABCF3 ABHD14B ACAD9 ACADM ACADSB ACBD3 ACP1 ADK AHCYL1 AHCYL2 AK4 ALDH18A1 ALDH4A1 ANTXR2 AOC3 AP2S1 AP3B1 APOO ARAF ARG1 ARID1B ARL2 ATP4A ATP5MK ATP5PB ATP6V1D BCKDHA BIN1 BRAF BZW1 C6orf118 CAMSAP1 CAP2 CAPRIN2 CAPS CARS1 CAVIN1 CDK2 CDK3 CDK4 CDK5 CDK6 CHCHD3 CHMP4B CHP1 CHTOP CIAO2A CISD1 CLTB CNBP CNP COPE COPRS CPPED1 CPT1A CSTA CTBP1 CYRIA DAAM1 DCTN3 DECR1 DIABLO DNAJA2 DNAJA3 DNAJB4 DNAJC7 DOCK6 DYNC1I2 DYNLRB1 ECI1 EIF2B2 EIF2S2 EIF3C EIF3D EIF3M EIF4G1 EIF4G3 EMD ENPP3 EPB42 EPS15L1 ERGIC1 FBL FBN2 FBP1 FGFR2 FGFR3 FGR FN3KRP FUBP3 FXN FYN GLDC GLIPR2 GLS GMDS GMPR2 GNA11 GNAQ GOLM2 GPD1 GPHN GRPEL1 HADHB HCK HDLBP HGS HIBADH HLA-DRB3 HLTF HNRNPAB HSD17B10 HSPH1 IDH3B IFITM3 IGSF8 ILF2 ILK IPO9 IQSEC2 IST1 ITGA3 KIAA0513 KIF1B KIF23 KLC2 KLK3 KYAT3 LACTB2 LCP2 LETM1 LIMS1 LIMS2 LPP LSM3 LTBP1 LXN LYPLAL1 M6PR MAGOH MAN2C1 MAOA MAPK11 MAPK13 MAPK14 MAPK8 MAPK9 MARCKS MARCKSL1 MED1 MLEC MRPS23 MRPS31 MSMB MT1X MYL11 MYL3 MYLK3 MYRIP NAA38 NAPG NDUFA12 NDUFB1 NDUFB9 NDUFS2 NDUFS4 NDUFV2 NGLY1 NHLRC2 NIPSNAP2 NIPSNAP3A NMNAT3 NSD3 NT5DC1 OTUD7B P4HA2 PAK2 PATL1 PBDC1 PCCB PCNA PDAP1 PELO PELP1 PEPD PEX19 PFDN2 PIP4K2A PKP2 PML PMPCB PPIF PPIH PPL PREB PRKAA1 PRKAG1 PRMT5 PRPSAP2 PSMB5 PSMB6 PTBP3 PXDN PYCARD QPRT RAB22A RAB23 RAB29 RAB32 RAB38 RAF1 RAI14 RBBP4 RDH14 RER1 RGN RPL22 RPL26 RPL26L1 RPL3 RPL32 RPS14 RPS6 RPS6KA3 RUVBL2 S100P SALL2 SCARB1 SCCPDH SCRN2 SDHC SEC11A SEC13 SEC23IP SF3A3 SGSH SHTN1 SKIC2 SKIC3 SLC25A1 SLC25A15 SLC7A5 SLITRK5 SLK SMS SON SPIN1 SQOR SRP54 SRSF7 SSBP1 SSR1 STXBP5 SUGT1 SYNGR2 THSD4 TIMM23 TMOD1 TMSB10 TNS1 TPX2 TSC22D1 TUBG1 TXNDC12 UACA UBA6 UBAP2L UBE3C UBXN1 UMPS VARS2 VPS16 XIRP1 YBX3 YES1 ZNF638

Column: pone.0127567.s002.xls-Sheet1-Unnamed_1
Caption: Venn Diagram subunits.(XLS)  Click here for additional data file
Genes (321): AAK1 ABCA4 ABLIM1 ACOX3 ACTR10 ADAMTSL1 ADAR ADD2 ADPGK ADSS1 ADSS2 AGK AIMP1 ALDH16A1 ALDH5A1 ANK1 ANK3 ANP32B AP1B1 AP2B1 API5 APOF ARPC1B ARR3 ARRB1 ATG7 ATP1B1 ATP1B2 ATP5PF ATP6V0D1 BAG3 BDH1 BLMH BRWD3 BSN C12orf57 CAB39 CACNA1F CACNA2D2 CAVIN2 CD9 CDC37 CDH1 CENPV CHID1 CHMP6 CISD2 CKMT1B CKMT2 CLGN CNOT1 COA4 COMMD2 COPS2 COPS5 COQ9 CORO2B CORO7 CPT2 CRAT CSNK2A1 CSNK2A2 CTDSP1 CYB5R1 CYBB CYFIP1 CYFIP2 CZIB DCAKD DCLK1 DDAH1 DDRGK1 DEK DHCR7 DNAJC13 DNAJC8 DPYSL5 DRG1 DRG2 DYNC1LI2 DYNLL1 EEA1 EHD1 EIF2B4 EIF3F ELOB EPHA3 EPM2AIP1 ERMN EXOC5 FAM162A FBXO22 FEN1 FIP1L1 FLII FXR1 GEMIN4 GGT5 GIMAP4 GLRX3 GNB3 GP1BA GPM6B GRK1 GSTK1 GUK1 H1-0 HAAO HACD3 HDAC1 HDAC2 HDDC2 HDGFL3 HK3 HKDC1 HLA-DRB1 HMGN1 HNRNPA0 HNRNPH3 HNRNPUL1 HRNR HSPA12A HSPA4L IDH3G IDI1 IER3IP1 IFIT1 IPO7 ITGAM ITGB4 ITPK1 KARS1 KDELR1 KDSR KHDRBS1 KLC1 KPNA4 LANCL2 LCMT1 LEMD2 LGI4 LNPK LSM2 MACROH2A2 MAEL MAP3K8 MAPRE2 MKI67 MMP28 MPO MRC1 MRC2 MRPL24 MRPL4 MTCH2 MTFP1 MYCBP MYO1B MYOM1 MYOM2 NAPB NDUFA8 NDUFS8 NEK9 NIBAN2 NIF3L1 NOMO3 NONO NPEPL1 NUDT16L1 NUDT21 OGA OPN1MW2 OPTN OSBPL11 OSBPL1A OXCT1 PAK1 PCP2 PDC PDE12 PDE6A PDHA2 PDXP PEA15 PFDN4 PFDN5 PGAP1 PHPT1 PHYHIPL PIGK PIGT PKP4 PLA2G2A PLCD1 PLEKHG3 PLK4 PLPBP PPP2R2B PPP2R2D PRKACG PRKAR2B PRPF8 PRPH2 PRRC1 PRSS12 PSMD4 PSMG1 PSPC1 PTK2 PTPMT1 PTPN11 PTX3 QKI RABEP1 RARS1 RBMXL2 RDH10 REEP5 REEP6 RGR RHO RIC8A ROM1 RPA3 RPAP1 RPE65 RPL21 RPL24 RPL31 RPL35A RPL4 RPN2 RPRD1A RPS12 RPS18 RRAS RUFY3 SAMM50 SARDH SBF1 SBF2 SBSPON SCAF4 SDF2L1 SEC14L2 SEC16A SEC24C SERPINB8 SH3BGRL3 SHANK2 SLC23A2 SLC27A4 SLC2A3 SLC44A2 SMAD2 SMAD3 SMAP2 SMARCA2 SNRPG SNTB2 SNX3 SORBS2 SOX11 SPATS2L SPR SRP14 SRSF9 STAT5B STK32C STOM STOML2 STRBP SURF4 SV2A SYNGR3 SYNJ1 SYP SYT1 SYTL4 TAB3 TCIRG1 TECR THOC5 THRB TIAL1 TIMM8A TMEM43 TMPO TMX1 TOM1 TOR1A TPMT TPPP3 TRAPPC4 TYRP1 UBA5 UBE2O UBQLN2 UBQLN4 UNC119 UQCRFS1 URB1 USP13 USP39 USP7 VAC14 VAMP3 VCAM1 VIRMA VPS25 VPS4B WDR11 WDR59 XPO4 XPOT XRN2 ZC3H13 ZCCHC8 ZNF207 ZW10

Column: pone.0127567.s002.xls-Sheet1-Unnamed_2
Caption: Venn Diagram subunits.(XLS)  Click here for additional data file
Genes (127): ACAD11 ACP3 ACVR1B ADAM10 ADSL AKAP1 ALG13 ANAPC5 ANKRD13C ASIC1 ATG3 ATL3 ATP2B2 ATPAF1 BCL11B BRD2 BST1 C6orf58 CBS CC2D1A CD36 CEACAM6 CLASP2 CLPX COL28A1 CPOX CTDP1 CYCS DBN1 DCTN5 DDX39A DDX46 DNMT1 DOCK3 DPP4 DVL2 ECSIT EDC4 EIF1 EVL FAF2 FAHD2A FKBP8 FLG2 FLOT1 FMC1-LUC7L2 FRYL GDA GMFG GPS1 GRIN2A GSK3B H1-5 HSD11B2 IFRD1 IVD KPRP KRAS LARP4 LIG1 LIPF MAT1A MCM5 ME2 MLF1 MME MORF4L1 MRPL21 MRPS27 MRPS9 NFKBIB NOP56 OAS3 OBSL1 ODAD3 P3H1 PALB2 PALM PARVB PDLIM3 PEAK1 PF4 PGP PLXND1 PMVK POLR2B PPP2R5C PREX1 PSMB8 PTK2B PURB PVR RBM17 RIF1 RNF149 RPA1 RPS6KA4 RTN4IP1 SAMHD1 SASH1 SEC11C SH3GL1 SH3GL2 SLC16A3 SLC25A20 SMAP1 SMG8 SMPD4 SMPDL3B SNRNP40 SPRY2 SPTA1 SSR4 STAT2 TBC1D1 TBXAS1 THEMIS2 TIMELESS TMEM201 TMX4 TNNT2 TOP1 TSLIG3A TTC38 UPF1 ZNF574 ZYX

Column: pone.0127567.s002.xls-Sheet1-Unnamed_3
Caption: Venn Diagram subunits.(XLS)  Click here for additional data file
Genes (136): ABL1 ACTR5 ADNP AFTPH AKR1B10 AKT2 ARMC10 ATL1 ATM B3GAT1 B3GAT3 BCAR1 BCKDK C16orf89 CD276 CDH23 CHST12 CHST14 CKAP5 CLPB CNTFR COL4A1 COL4A4 CST1 CTPS2 CYP4F11 DHX30 DLG1 DLG3 DPH7 DYSF ELP1 ENDOU ENTPD1 EPX G3BP2 GAR1 GFPT1 GJA1 GPC1 GRIP1 GTF2I GTPBP4 HAPLN1 HECTD4 HEG1 HIP1R IDUA IGF2 IRF2BP1 ITGB5 KIAA1217 KIF11 KMT2A KMT2C MAN1A2 MAP3K11 MAP6 MAPT MBP MCM3 MIX23 MMRN2 MRE11 MSANTD2 MTCH1 MYBBP1A NAA25 NCOR1 NECTIN2 NHLRC3 NHSL3 NIPBL NLGN1 NOL10 NPTXR NRP1 OGFR OTC PCBD2 PCSK1 PCSK2 PFDN6 PI15 PLEK PM20D2 PNPT1 POSTN PPIE PPIG PPP4R1 PPT2 PRC1 PRKCE PRR4 PRRC2C PTP4A1 PTP4A2 RAB9A RABGAP1L RBM25 RCOR1 RFC5 RNF123 RPIA RPRD2 RPS11 SAE1 SEMA6A SERBP1 SFXN1 SHANK1 SLBP SLC12A7 SLC12A9 SLC25A36 SLFN13 SMARCC1 SNU13 SNX18 SP9 SRP72 SRSF2 TACC3 TAGLN3 TAP1 TMEM132A TPBG TPST2 TRAPPC8 TUT4 UBE2C VAMP7 WDR55 YTHDF2 ZFR

Column: pone.0127567.s002.xls-Sheet1-Unnamed_4
Caption: Venn Diagram subunits.(XLS)  Click here for additional data file
Genes (172): ABAT ABHD10 ACLY ACTR1B AK3 AMPD2 ANXA7 ARFGAP1 ARHGEF1 ARL1 ARL6IP5 ARPC1A ATP6V1C1 ATP6V1H BCL2L13 BOLA2B BROX CAMK2A CAMK2B CAMK2D CAMK2G CBX5 CCS CDS2 CIRBP CLEC11A CLIC4 CLIC6 CLIP2 CMBL CNN2 CNPY2 COL12A1 COL21A1 COL22A1 COMT COPA COPB1 COPS4 COPZ1 COX5B CRIP2 CTH CUL3 DAD1 DDOST DERA DLAT DLST DNAJB1 DNPH1 DPP3 DPYSL4 DYNC1LI1 ECH1 ECPAS EEF1B2 EEF1E1 EFHD1 EHD2 EIF5A ELAVL1 EML3 ERLIN2 FKBP2 GALK1 GCSH GNPDA2 GPM6A GRHPR GUCY1B1 HEBP1 HNRNPC HNRNPDL IARS1 ILF3 INPP1 KIFC1 LIN7C LYPLA1 LYPLA2 MAPK3 MAPRE3 MBOAT7 MT-ND5 MYG1 MYO1C NARS1 NAXD NDUFAF4 NDUFB10 NDUFS7 NDUFV1 NEDD8 NIPSNAP1 NQO2 OAT PA2G4 PABPC4 PABPN1 PALLD PANK2 PANK4 PARP1 PDHA1 PDIA4 PDLIM4 PGRMC2 PHYHD1 PIK3CB PIN1 POFUT1 PPM1A PPP5C PRAF2 PRKAR2A PSMC1 PSMC2 PSMC3 PSMC4 PSMC5 PSMD12 PTBP2 PTMA PTRHD1 PURA RANBP1 RBM3 RHOG RNASEH2C RPL11 RPL13A RPL27 RPRD1B RPS26 RPS8 RTN3 RTRAF SCARB2 SDCBP SEC31A SERPINH1 SGTA SGTB SNRNP200 SNRPE SNX1 SNX2 SORBS1 SPCS2 STK4 STT3B SUB1 SYNM TCEAL5 TIA1 TJP1 TOP2B TPD52L2 TXNDC5 TYMP UAP1L1 UBA3 UBA7 UBQLN1 UROD USP47 VAMP2 VAPA VAPB WASF2 YARS1

Column: pone.0127567.s002.xls-Sheet1-Unnamed_5
Caption: Venn Diagram subunits.(XLS)  Click here for additional data file
Genes (135): ACAA1 ACOT2 ADH5 ADRM1 ALOX5AP ARCN1 ARPC3 ATG9A ATP2B3 ATP5F1D ATP5MF ATXN10 BANF1 BCR BKGD BPNT2 CCAR2 CD81 CES1 CLTA COPS8 COX5A CPNE2 CPNE6 DCPS DDX27 DMBT1 DNM1 DSG2 ENOPH1 EPB41 EPHA5 ETFA EXOSC6 F13A1 F13B FABP7 GABRA1 GATD1 GNG12 GPLD1 GSTT1 GSTZ1 HAT1 HBZ HLA-DRA HPCAL1 HSPB6 IMPDH1 INTS3 ISY1 JPH2 KCTD12 KNTC1 LGALSL LGSN LRPAP1 LRRC59 LRRN4 MACROH2A1 MAP1S MAT2A MCM6 MPDU1 MPI MT-CO2 MTAP MTDH NAA10 NCALD NCEH1 NDRG2 NDUFA5 NDUFA9 NPM1 NRAS OSTC PADI2 PAFAH1B2 PCF11 PCYOX1L PDCD5 PDE6D PI4KA PIGR PIP PPME1 PPP2CA PPP2CB PPP2R5D PRPF19 PRPS2 PRXL2A RABGGTA RALA RALB RAP1A RCVRN RO60 RPL12 RPL14 RPL35 RPL38 RPLP1 RPS10 RPS4X RPS5 RPS7 RTN1 S100A1 SEL1L3 SF3A1 SF3B3 SLC1A3 SORT1 SPTB SPTBN2 SRP68 SRP9 STXBP2 SUPT16H TGFB1 TMED2 TNMD TPR TRIM28 TSN TXNDC17 TYW3 U2AF1 UBXN6 UFL1 UQCR10 USP24 ZC3H4

Column: pone.0127567.s002.xls-Sheet1-Unnamed_6
Caption: Venn Diagram subunits.(XLS)  Click here for additional data file
Genes (55): AKAP13 ATP11B CADM3 CAPN6 CAPRIN1 CCDC86 CD93 CNOT10 CTSC CTSH DCHS1 ELAPOR2 ELN G3BP1 GCLC GP5 GRIN2B IGF2R INPPL1 KCNQ1 KLK11 LPCAT4 LRP11 LYVE1 MASP2 MCM4 NBL1 POP1 PPBP PRAG1 PRKCB PSMB7 PTPRJ RAB3GAP2 RASSF4 RIPK2 RNASE2 RPP30 RPS27 RRAD SART1 SELENOP SEZ6 SEZ6L SIN3A SRGAP2 SRPX SSC5D STAT3 STX8 TSLIG3B VASP VIPAS39 VPS26B WDR44

Column: pone.0127567.s002.xls-Sheet1-Unnamed_7
Caption: Venn Diagram subunits.(XLS)  Click here for additional data file
Genes (128): ABHD11 ACAA2 ACACA ACADS ALDH1A2 ALDH1A3 ALDH1B1 AOC2 ARL8A ARL8B ARPC5L ARPP21 ASL ATL2 ATP2A3 BAG6 BCO1 BID BLK CALML3 CAND2 CAV1 CCDC9 CHMP2A CKAP4 COL8A2 COMP COPB2 CORO1C COX6C CPA4 CRABP2 CRYBA2 CSDE1 DHX57 DOCK1 DSC1 DSP EGF EHD4 EIF3J EIF4H EML2 ERBIN ESYT2 ETFB FBP2 FDFT1 FER FGFBP2 FILIP1 FKBP1B FNTA FTH1 GSPT1 HPD HSDL1 IARS2 IGBP1 ITGA5 JMJD7-PLA2G4B KRT82 LAMP1 LAMTOR4 LARS1 LYRM4 MAP4K4 MYL1 MYL6B MYLK MZT2B NAPRT NBN NCCRP1 NDUFB8 NID2 NIT1 NUDC NUDT5 NUP35 OXSR1 PALM2AKAP2 PDE4D PDLIM5 PLGRKT PLXNA2 PPIL1 PPP1R11 PRG2 PTGR2 RAC1 RAC2 RAC3 RASIP1 RCC2 RPL36 RRAGC RYR1 S100A6 SCARA5 SDHB SEC23B SERPINB5 SF3B2 SHPK SNAP25 SNRPD1 SNX5 SORD SRSF4 SRSF5 SRSF6 SYN1 TBCB TFG TINAGL1 TM9SF3 TMED10 TNIK TOMM34 TST TWF1 UBE2M UBN1 UBR5 UCHL3 USP9X YBEY

Column: pone.0127567.s002.xls-Sheet1-Unnamed_8
Caption: Venn Diagram subunits.(XLS)  Click here for additional data file
Genes (136): ACOT7 ADAM17 AKR7L ANGPTL1 ANP32E APOL2 ARMCX5 ASPSCR1 B4GALNT4 B4GALT3 BAX BCAT1 BPIFB1 BRIX1 C1QA C1QTNF3 C1RL CALB1 CALB2 CNTNAP2 COL14A1 COL6A6 COTL1 CPN1 CPNE1 DDX42 DHCR24 DNAJB6 EFCAB14 EGFR EIF3H EIF4G2 EIF6 EMB ENAH ERBB2 ETHE1 FAM20B FBLN2 FCN3 FMNL1 FREM2 FUT5 GALC GALNS GALNT2 GATD3 GNGT1 GPD2 GPR37 GRIN1 GRM3 GSTA1 GSTA3 HAPLN4 HHATL HNRNPH2 HPSE IL17RC INPP5D KANK3 KCNAB2 KCNQ4 L1CAM LFNG LGMN LINGO1 LMO7 LRRFIP2 LSM11 LSR MAN2B2 MAP2 MARK4 MASP1 MDN1 MEP1A MRPL49 MTCL2 MTX1 MYBPC3 NASP NBEA NOM1 NPAP1 NPTX1 NRXN2 NT5C2 OSTF1 OTUD5 PACSIN1 PCP4 PDGFRB PPP2R1B PROC PRPF3 PSG3 PSIP1 PSMB2 PSMD5 PSMF1 PTPN4 PTPRK QSOX2 RAD50 RECK RIPOR3 RPS6KA1 SAFB SEL1L SELP SEMA3F SEMA4B SERPINE2 SNX12 SORL1 SPOCK2 SRRT SSB ST3GAL6 SUMF2 SYNGAP1 TAF1 TCAF1 TGFBR3 THBS2 TRIP10 TRMT10C U2AF1L4 UAP1 UBA2 UNC80 UPF3A XPO7 ZIC5 ZNF646

Column: pone.0127567.s002.xls-Sheet1-Unnamed_9
Caption: Venn Diagram subunits.(XLS)  Click here for additional data file
Genes (26): CAMKK2 COBL COPG1 COX4I1 EIF5 FBLN5 GLB1 HLA-A IQGAP2 LRPPRC LSS MAP3K1 MYDGF NFS1 NUP214 RBBP7 RPL10A RPL13 SCP2 SH2B1 STK26 TSNAX UBE2I USP14 UTRN VBP1

Column: pone.0127567.s002.xls-Sheet1-Unnamed_10
Caption: Venn Diagram subunits.(XLS)  Click here for additional data file
Genes (411): ACADVL ACO1 ACO2 ACSL1 ACTN3 ACTR1A ACTR2 ADD1 ADD3 ADH1B ADI1 AGL AIFM1 AIP AK2 AK9 AKAP12 AKAP9 AKR1C2 AKR1C3 AKR7A2 AKR7A3 ALAD ALDH1L1 ALDH2 ALDH3A1 ALDH3A2 ALDH6A1 ALDH9A1 ANGPTL7 ANXA1 ANXA11 ANXA3 ANXA4 AP2A1 AP2A2 APEH APRT ARF6 ARHGAP1 ARHGDIB ARPC2 ARPC4 ASS1 ATIC ATP1A1 ATP1A2 ATP1A3 ATP2A1 ATP5F1A ATP5F1C ATP5ME ATP5PD ATP5PO ATP6V1A ATP6V1B2 ATP6V1E1 ATP6V1G1 BDH2 BFSP1 BFSP2 BLVRA BLVRB BOP1 BPNT1 BSG CA1 CA3 CAD CALML5 CAMK1 CAP1 CAPG CAPN1 CAPN2 CAPNS1 CAPZA1 CAPZA2 CAT CBX3 CDK1 CFHR5 CKM CLIC1 CLTCL1 CMPK1 CNN3 COL15A1 COL1A1 COL5A2 COPS6 COPS7A CORO1A CORO1B COX6B1 COX7A2 COXFA4 CRKL CRYBB3 CRYGB CRYGC CRYGD CRYL1 CS CSE1L CSNK1G1 CSRP1 CTNNA2 CTNNB1 CTNND1 CYB5R2 DARS1 DCTN1 DCTN2 DCXR DDB1 DDX19A DDX19B DDX5 DHX15 DNM2 DNM3 DNPEP DUSP3 DYNLRB2 ECHDC1 ECHS1 EEF1D EEF1G EFHD2 EIF4A3 EPHX1 EPHX2 ERP29 ERP44 ESYT1 FABP5 FARSA FBXO2 FDPS FUS GAPDHS GART GET3 GGCT GIPC1 GIPC3 GLOD4 GLRX GLUD1 GLUL GNA13 GNAI1 GNAI2 GNAI3 GNAO1 GNAT1 GNAT2 GPX1 GPX4 GSK3A GSR GSS GSTM1 GSTM4 GSTO1 GYG1 GYS1 H1-1 H1-2 H1-3 H1-4 HADHA HBG1 HBG2 HDHD2 HK1 HNRNPA1 HNRNPA3 HNRNPL HP1BP3 HSD17B4 HSPA12B HSPA1L HSPA4 HSPA6 HSPA9 HSPBP1 IDH1 IMPA1 IMPDH2 INA IPO5 ISOC1 ISYNA1 ITGAV ITGB1 KIF5B KPNB1 KRT20 KRT72 LAMA5 LAMC1 LANCL1 LAP3 LASP1 LDHC LGALS3 LIPA LMNB1 LRRC47 LTA4H MAP1A MAP4 MAPK1 MAPK15 MAPRE1 MCAM MDH2 ME1 MOB1A MRPS7 MTHFD1 MYH10 MYH13 MYL12A MYL4 MYL6 MYL9 MYO5A MYO6 NACA NAMPT NANS NAPA NAT10 NCKAP1 NDRG1 NDUFA10 NDUFA11 NDUFA13 NDUFB4 NDUFS1 NDUFS3 NEFM NHERF1 NIBAN1 NID1 NME1 NQO1 NSFL1C NUDT4 OGDH OLA1 PABPC1 PABPC3 PAFAH1B3 PCBP1 PCYT2 PDCD6IP PDHB PFKL PFKM PFKP PFN2 PGD PGLS PGM2 PGM5 PGRMC1 PHB2 PITHD1 PLEKHG5 PLEKHM2 PLIN3 PLS1 PMPCA PNP PPP2R2A PPP3CB PRDX3 PREP PRKACA PRKAR1A PRPF6 PSAT1 PSMA2 PSMA6 PSMA7 PSMB1 PSMB3 PSMB4 PSMD1 PSMD11 PSMD2 PSMD3 PSMD6 PSME1 PSME2 PTBP1 PTPN23 PTPRQ PYGM RAB13 RAB18 RAB2A RAB5A RAB5B RAB5C RAD23A RAD23B RALY RANBP6 RAP1B RARRES1 RBM39 RBM8A RBMX RHOA RHOC RIDA RLBP1 RNPEP RPL10 RPL18 RPL27A RPL30 RPL7 RPL9 RPLP0 RPLP2 RPN1 RPS13 RPS15A RPS16 RPS19 RPS20 RPS29 RPS3 RPS9 RPSA RRM2B RTCB RTN4 RUVBL1 S100A7 S100A8 S100A9 SAR1A SBDS SERPINB1 SERPINB9 SET SF3B1 SH3BGRL SHMT1 SKP1 SLC25A11 SLC25A12 SLC25A3 SLC25A4 SLC25A5 SLC25A6 SLPI SND1 SNRPD3 SOD2 SRI SRM SRSF1 ST13 STIP1 STMN2 STT3A SULT1A1 SULT1A4 SYNCRIP SYNE1 TAF15 TAGLN TANGO2 TARDBP TARS1 TBCA TCP1 TGM2 THOP1 THRAP3 TIMP3 TLN2 TMED7-TICAM2 TMEM109 TMT1A TNPO1 TNPO2 TP53I3 TRAP1 TXNL1 UBR4 UFC1 UQCRC1 UQCRC2 USO1 VARS1 VAT1 VCP VDAC2 VPS26A VPS35 VPS4A WDHD1

Column: pone.0127567.s002.xls-Sheet1-Unnamed_11
Caption: Venn Diagram subunits.(XLS)  Click here for additional data file
Genes (207): ABRACL ACAT2 ADAM22 ADAMTS1 AFG3L2 AHSA1 AMY1B ANAPC4 ANG ANK2 AP3B2 APOB APOC1 APOM ARHGAP30 ARIH2 ARSA ARSB ASPM ASPN ATP2B1 ATP2B4 ATP6AP1 ATP7A B2M B3GALNT1 BCAM BIN2 BMP2K CACHD1 CADM2 CASP14 CBL CD44 CD99 CDON CETP CFHR3 CIT CLIC5 CLSTN3 CNTN1 CNTN2 CNTN4 COCH COL27A1 COL6A2 COL7A1 COLEC12 CORO2A CPD CPN2 CRYM CSF1R CSPG4 CTBS CYC1 DDT DDX1 DEFA3 DHX35 ECM1 EDIL3 EFEMP2 EGFLAM ENOX1 ERAP1 F10 FAU FCGR3A FETUB FIS1 FLT1 FMOD GAA GBA1 GLA GM2A GNPTG GRB2 GRIA2 GUSB HABP2 HCFC1 HDGFL2 HGFAC HNRNPF HSD17B12 HSPA13 IAH1 ICAM1 IDS IGFALS IGFBP3 IGFBP5 IGLL1 IMPG1 IMPG2 ITM2B JCHAIN KLHL13 KRT80 KRT83 KRT86 LBP LCAT LEP LPA LRIT1 LRRC57 LSAMP MAN2A2 MEGF8 MFAP4 MMRN1 MRPS11 MRPS5 MST1 MUC7 NAAA NAXE NCAN NECTIN1 NEGR1 NES NEU1 NGFR NLGN2 NLGN3 NLGN4X NRXN3 NSDHL NT5E NUCB2 NUP50 OAF OLFM2 OPA1 OSBP PAPPA2 PCDH17 PDCD11 PDE6B PKD1 PLBD2 PLOD3 PLVAP PLXDC1 PMP2 PNN POLR1A POMGNT1 PPP3CA PRADC1 PRKCA PROCR PTGES3 PTN PTPRC PTPRG PTPRS QPCT QSOX1 RCN1 REG3A RHCE RNASE1 ROCK2 S100B SAA4 SAG SDF4 SEMA3A SERPINA10 SERPINA5 SHBG SHC1 SIAE SLC27A1 SLC4A1 SMARCA5 SMC1A SMPD1 SNAP91 SNCB SNRPA1 SORCS1 SPARC STAT1 STAT6 TFRC THEMIS TIMP2 TMEM33 TRIM4 TRIM72 TWF2 TXNRD1 TYK2 UBE2L3 VAMP4 VAT1L WFIKKN2 XRN1 XYLT1 XYLT2 YLPM1

Column: pone.0127567.s002.xls-Sheet1-Unnamed_12
Caption: Venn Diagram subunits.(XLS)  Click here for additional data file
Genes (48): BRD3 CARMIL2 CAST CCN2 CDK13 CDK9 CTNNA1 DOP1B DSG1 ERG FLOT2 GOLIM4 HARS1 KRT24 KRT31 KRT32 KRT33B KRT36 KRT38 KRTAP10-6 LAMB1 LAMTOR1 LCK MGAT1 MRPL15 MYH3 NAGLU NDUFAB1 NIT2 OFD1 OGT PACS1 PACSIN2 PC PCOLCE PDLIM2 PLD3 PRG4 PRSS3 RANBP2 RGPD3 RPL5 RRM1 SMG6 TAF2 WDR7 XDH YKT6

Column: pone.0127567.s002.xls-Sheet1-Unnamed_13
Caption: Venn Diagram subunits.(XLS)  Click here for additional data file
Genes (39): APPL1 ARPC5 ATP8A1 CACYBP CLIP1 DLD DYNLL2 EIF2S3 ENDOD1 EPB41L3 EWSR1 GLG1 GNPDA1 HLA-C KIF1C MACF1 MAOB MAP2K1 MATR3 NUTF2 OBSCN PIP4K2C PITPNA PPP2R1A PSMD13 PTK7 RDH11 RIMS1 RPL19 RPL6 RPS17 SFXN3 SIK3 SLC35H1 SUCLG2 TRAPPC3 TRIM25 VTA1 WBP2

Column: pone.0127567.s002.xls-Sheet1-Unnamed_14
Caption: Venn Diagram subunits.(XLS)  Click here for additional data file
Genes (699): A1BG A2M AARS1 ABI3BP ACAT1 ACP2 ACTA1 ACTA2 ACTB ACTBL2 ACTG1 ACTN1 ACTN2 ACTN4 ACTR3 AFM AGA AGRN AGT AHCY AHNAK AHSG AK1 AKAP3 AKR1A1 AKR1B1 ALB ALCAM ALDH1A1 ALDOA ALDOC AMBP ANXA2 ANXA5 ANXA6 AP1M1 APCS APEX1 APLP1 APLP2 APMAP APOA1 APOA2 APOA4 APOC3 APOD APOE APOH APP ARF1 ARF4 ARF5 ARHGDIA ARL3 ASAH1 ASPH ATP5F1B ATP5MG ATP6AP2 ATP6V0A1 ATRN AZGP1 B4GALT1 BASP1 BCAN BCAP31 BCHE BGN BPGM BTD C1QB C1QC C1S C2 C3 C4A C4B C5 C6 C7 C8A C8B C8G C9 CA2 CADM1 CADM4 CALD1 CALM2 CALR CALU CANX CBR1 CBR3 CCT2 CCT3 CCT4 CCT5 CCT6A CCT7 CCT8 CD14 CD163 CD59 CDH2 CDHR1 CDV3 CFB CFD CFH CFHR1 CFHR2 CFI CFL1 CFL2 CHGA CHGB CHI3L1 CHL1 CHRDL1 CKB CLDN7 CLEC3B CLN5 CLSTN1 CLTC CLU CLUL1 CNDP1 CNDP2 CNMD COL11A1 COL18A1 COL1A2 COL2A1 COL5A1 COL5A3 COL6A1 COL6A3 COL9A1 COL9A2 COL9A3 COLQ COPS3 CP CPAMD8 CPB2 CPNE3 CPQ CPVL CRABP1 CRMP1 CROCC CRP CRTAC1 CRYAA CRYAB CRYBA1 CRYBA4 CRYBB1 CRYGS CRYZ CSRP2 CST3 CSTB CTSA CTSB CTSD CTSF CTSL CTSZ CUL1 CYB5R3 DAG1 DBI DCD DCN DDAH2 DDX17 DDX21 DDX39B DDX3X DDX3Y DDX6 DES DHX9 DIAPH1 DIDO1 DKK3 DNAJC3 DNASE2 DPP7 DPYSL2 DPYSL3 DSTN DYNC1H1 EEF1A1 EEF1A2 EEF2 EFEMP1 EHD3 EIF2S1 EIF3A EIF4A1 EIF4A2 EMILIN1 ENO1 ENO2 ENO3 ENPP2 EPB41L1 EPB41L2 EPDR1 EPRS1 ESAM ESD EZR F12 F2 F5 F9 FABP3 FABP4 FAH FAM3C FANCD2 FARSB FASN FBLN1 FBN1 FCGBP FERMT2 FGA FGB FGFR1 FGG FH FHL1 FKBP1A FKBP3 FLG FLNA FLNB FLNC FN1 FRZB FSCN1 FSTL1 FSTL4 FSTL5 FTL FUBP1 FUCA1 FUCA2 FYTTD1 GALM GALNT1 GANAB GAPDH GAS6 GC GCN1 GDI1 GFAP GGH GLB1L3 GLO1 GLTP GNAS GNB1 GNB2 GNB4 GNS GOT1 GOT2 GP6 GPI GPNMB GPX3 GRIA4 GSN GSTM2 GSTM3 GSTM5 GSTP1 H2AC19 H2AC21 H2AC4 H2AX H2AZ1 H3-3B H4C8 HBA2 HBB HBD HDGF HEXA HEXB HINT1 HLA-B HMGB1 HNRNPA2B1 HNRNPD HNRNPH1 HNRNPK HNRNPM HNRNPR HNRNPU HP HPR HPRT1 HPX HRG HSP90AA1 HSP90AB1 HSP90B1 HSPA1B HSPA2 HSPA5 HSPA8 HSPB1 HSPD1 HSPE1 HSPG2 HTRA1 HTRA2 HUWE1 HYI IDH2 IDH3A IGFBP2 IGFBP4 IGFBP6 IGFBP7 IKBIP IL6ST IMMT IQGAP1 IQGAP3 IRS4 ISLR ITIH1 ITIH2 ITIH4 ITIH5 ITM2C JUP KCNMA1 KLKB1 KNG1 KRT1 KRT10 KRT12 KRT13 KRT14 KRT15 KRT16 KRT17 KRT18 KRT19 KRT2 KRT27 KRT28 KRT3 KRT4 KRT5 KRT6A KRT6B KRT7 KRT73 KRT74 KRT77 KRT78 KRT79 KRT8 KRT84 KRT9 LAMB2 LAMP2 LCN1 LCN2 LCP1 LDHA LDHAL6B LDHB LGALS1 LGALS3BP LMAN1 LMAN2 LMNA LMNB2 LOC102724971 LRG1 LRP1 LRP2 LTBP2 LTF LUM LYZ MAN1A1 MAN2A1 MANBA MAP1B MAP2K2 MB MCM2 MDH1 MFGE8 MIA2 MIF MINPP1 MMP2 MMUT MOGS MPST MSN MTOR MVP MYH1 MYH11 MYH14 MYH2 MYH4 MYH6 MYH7 MYH9 MYOC MYOF NAGK NAP1L1 NAP1L4 NCAM1 NEFH NELL2 NENF NEO1 NFASC NME2 NNT NPC2 NPEPPS NRCAM NRXN1 NSF NT5C NTM NUCB1 NUCLEOLIN NUP205 OGN OLFM1 OMG OPTC ORM1 ORM2 P4HB PAICS PAM PAPLN PARK7 PARVA PBXIP1 PCBD1 PCBP2 PCMT1 PCSK1N PCYOX1 PDCD6 PDIA3 PDIA6 PDLIM1 PDXK PEBP1 PEBP4 PFN1 PGAM1 PGAM2 PGAM4 PGK1 PGK2 PGLYRP2 PGM1 PHB1 PHGDH PI16 PIK3IP1 PKM PLEC PLG PLOD1 PLS3 PLTP PLXDC2 PLXNB2 PON1 PPA1 PPA2 PPIA PPIB PPP1CA PPP1CB PPP1CC PPP1R10 PPP1R7 PPT1 PRCP PRDX1 PRDX2 PRDX4 PRDX5 PRDX6 PRELP PRKACB PRKCSH PRKDC PROS1 PRPH PRSS1 PSMA3 PSMA4 PSMA5 PTGDS PTGR1 PTPA PTPRF PVALB PYGB PYGL PZP QDPR RAB10 RAB11A RAB11B RAB12 RAB14 RAB15 RAB1A RAB1B RAB21 RAB27A RAB27B RAB33B RAB34 RAB35 RAB39A RAB39B RAB3A RAB3C RAB3D RAB43 RAB4A RAB4B RAB6A RAB6B RAB7A RAB8A RAB8B RAB9B RACK1 RAN RAP1GDS1 RARRES2 RBP1 RBP3 RDX REG1A RELN RNASE4 RNH1 RPL15 RPL23 RPL7A RPS2 RPS27A RPS3A RRBP1 RS1 RSU1 RTBDN RTEL1 S100A11 SAA1 SAA2 SCFD1 SCG2 SCG3 SCRN1 SDHA SELENBP1 SELL SEMA7A SERPINA1 SERPINA3 SERPINA4 SERPINA6 SERPINA7 SERPINC1 SERPIND1 SERPINF1 SERPINF2 SERPING1 SERPINI1 SEZ6L2 SFN SFPQ SLC12A2 SLC25A13 SLC3A2 SMC3 SNX6 SOD1 SOD3 SPARCL1 SPOCK1 SPP1 SPTAN1 SPTBN1 SRSF3 SSH3 STMN1 STXBP1 TAGLN2 TALDO1 TF TGFBI THBS1 THBS4 TIMP1 TJP2 TKT TLN1 TMOD3 TMSB4X TNC TNR TNXB TOLLIP TPD52 TPI1 TPM1 TPM2 TPM3 TPM4 TPP1 TPT1 TRH TTLL12 TTN TTR TUBA1C TUBA3D TUBA4A TUBA8 TUBB TUBB1 TUBB2A TUBB2B TUBB3 TUBB4A TUBB4B TUBB6 TUFM TWIST1 TXN U2AF2 UBA1 UBE2D2 UBE2N UBE2V1 UCHL1 UGGT1 UGP2 UPP1 USP5 VASN VCAN VCL VDAC1 VDAC3 VGF VIM VPS13C VSIG4 VTN VWF WARS1 WDR1 WIF1 XPNPEP1 XPO1 XRCC6 YWHAB YWHAE YWHAG YWHAH YWHAQ YWHAZ ZC3HC1 ZFC3H1

Column: pone.0127567.s009.xls-Sheet1-Unnamed_1
Caption: DAMPs.(XLS)  Click here for additional data file
Genes (43): BGN DNAJA2 DNAJA3 DNAJB4 DNAJB6 DNAJC13 DNAJC3 DNAJC7 DNAJC8 HAPLN1 HAPLN4 HMGB1 HSP90AA1 HSP90AB1 HSP90B1 HSPA12A HSPA12B HSPA13 HSPA1B HSPA1L HSPA2 HSPA4 HSPA4L HSPA5 HSPA6 HSPA8 HSPA9 HSPB1 HSPB6 HSPBP1 HSPD1 HSPE1 HSPG2 HSPH1 S100A1 S100A11 S100A6 S100A7 S100A8 S100A9 S100B S100P VCAN

Column: pone.0127567.s008.xls-Sheet1-Proteins_in_heatmap_ANOVA_p-value_0_05
Caption: Heatmap protein lists.(XLS)  Click here for additional data file
Genes (19): ADH5 APOB CLIC6 CRYM FABP7 HHATL MAPK1 MAPK3 OBSCN PDIA4 PNP PPP2CA PPP2CB PTRHD1 RCVRN RPE65 SEC14L2 SYNM TPR

Column: pone.0127567.s008.xls-Sheet1-Unnamed_1
Caption: Heatmap protein lists.(XLS)  Click here for additional data file
Genes (37): C1QC CAT COL15A1 COLQ CRABP2 DSC1 DSP FKBP1B FTH1 IGBP1 KRT1 KRT10 KRT14 KRT18 KRT2 KRT20 KRT24 KRT27 KRT28 KRT31 KRT32 KRT33B KRT36 KRT38 KRT82 KRT9 LAMP1 MYL6B MZT2B PDE4D PRSS3 RAC1 RAC2 RAC3 S100A8 SNAP25 TFG

Column: pone.0127567.s008.xls-Sheet1-Unnamed_2
Caption: Heatmap protein lists.(XLS)  Click here for additional data file
Genes (24): ACP1 ACTR1B ALDH1A2 ALDH1A3 ALDH1B1 ANXA7 BOLA2B CAPS CLEC11A CNN2 DYNLRB1 EGF EML2 ERLIN2 ESYT2 LIPH MAP4K4 RPL13 RPL27 RRAGC SNX2 TNIK TRAPPC3 UBQLN1

Column: pone.0127567.s008.xls-Sheet1-Unnamed_3
Caption: Heatmap protein lists.(XLS)  Click here for additional data file
Genes (144): ACO1 ACTA2 ACTB ACTG1 ACTN1 ACTN3 ACTR2 AHCY AKR1C2 AKR1C3 AKR7A2 ALDH1A1 ALDH3A1 ALDH3A2 ALDH9A1 ALDOA ANXA1 ANXA2 ANXA5 APRT ARHGAP1 ARHGDIB ARPC4 ATP5F1A ATP6V1E1 BLVRB CA2 CA3 CAP1 CAPN1 CAPNS1 CAPZA2 CBR3 CLIC1 CLTC CNN3 COPS6 CRYL1 DES DPYSL3 DSTN EEF1G ENO1 ENO3 ESD FABP5 FHL1 GLOD4 GLUL GNAS GSS GSTM1 GSTM2 GSTM5 H1-1 H1-2 H1-3 H1-4 H4C8 HBA2 HBB HBD HBG1 HBG2 HNRNPA1 HNRNPD HNRNPK HSP90AA1 HSP90AB1 HSPA1B HSPA1L HSPA6 HSPA9 HSPB1 IMPA1 INA KRT72 KRT73 KRT74 KRT78 LANCL1 LDHB LGALS3 LTA4H MSN MYH10 MYH11 MYH14 MYH9 MYL12A MYL6 MYL9 NAPA NEFM NME1 NME2 PCBD1 PDCD6IP PFKL PFN2 PGD PGLS PGM2 PKM PLEC PMPCA PRDX1 PRDX6 PSME1 PYGB PYGM RAB13 RAB15 RAB1B RAB35 RAB5A RAB5B RAB5C RAB8A RAB8B RAN RHOA RHOC RLBP1 RPS16 S100A9 SAR1A SELENBP1 SERPINB1 SERPINB9 SLC25A5 SLC25A6 SPTAN1 ST13 TAGLN TBCA TCP1 TGM2 TPM3 TXN VAT1 VCL VCP VIM

Column: pone.0127567.s008.xls-Sheet1-Unnamed_5
Caption: Heatmap protein lists.(XLS)  Click here for additional data file
Genes (81): A2M AGRN AGT AHSG APLP2 APOA1 APOE APOH APP ATP6AP1 ATRN BTD C4B C7 C9 CADM1 CDH2 CDHR1 CFI CHL1 CLEC3B CNTN1 CNTN2 COL27A1 CP CTSD CTSF DAG1 EFEMP1 ENPP2 F10 F5 FCGBP FRZB FSTL1 FSTL4 FSTL5 FUCA1 GRIA4 HPX IAH1 IDS IGFALS IGFBP4 LBP MAN2A2 MUC7 NCAM1 NEGR1 NEO1 NFASC NPC2 NRCAM OAF PAPPA2 PLBD2 PROS1 PTGDS PTPRG PTPRS QPCT QSOX1 RARRES2 RBP3 RTBDN SAG SERPINA10 SERPINA5 SERPINA6 SERPINC1 SERPINF1 SERPING1 SERPINI1 SIAE SPARCL1 SPOCK1 SSH3 TF TTR VASN WIF1

Column: pone.0127567.s008.xls-Sheet1-Unnamed_6
Caption: Heatmap protein lists.(XLS)  Click here for additional data file
Genes (24): AFTPH ANGPTL1 C1QA CST3 CTSC EFCAB14 EPX GNAS GPC1 GPD2 GRIP1 L1CAM LFNG LRP11 LSR MMRN2 MYBBP1A PPT2 PRC1 PROC QSOX2 SERPINE2 SORL1 TMEM132A

Column: pone.0127567.s008.xls-Sheet1-Unnamed_7
Caption: Heatmap protein lists.(XLS)  Click here for additional data file
Genes (15): ANG C1RL CORO2A CPNE1 CTBS FUT1 GALNS GALNT2 GM2A GRM3 MDN1 NPTX1 OBSCN SEMA3F SPOCK2
